Paper: PMC2783419
Gene lists read by software from the paper's tables and supplementary files (Rummagene). Names were converted to human gene symbols, whatever the organism studied; row order is not kept.

Column: v1.xml-Table_I-Gene_symbol
Genes (51): SGCE, CKB, MAFB, SKP2, CCNE2, H4C3, ZNF611, C11orf71, USP34, KLC1, MAT2A, KRT19, DNASE1L3, DHFR, CRISP3, UGT1A6, IER3, ID1, PRKAR2B, ANKRD10, RAB31, FHL2, MAGI1, GAGE2A, GAGE4, EXPH5, APOD, GAL, E2F8, PLAU, PEG10, ATL2, ELOVL2, TMPO, UGT1A3, TNFSF10, JUN, RFC5, ALMS1, GAGE7, VEGFA, TAF9B, RFC3, RNASEH2A, SPG21, NXT2, PODNL1, WNT5A, FKBP5, MAFF, IL32

Column: v1.xml-Table_III-Gene_symbol
Genes (84): XRCC5, ADK, USP39, LMAN1, DRG1, SLC12A7, ABCE1, ZNF254, TLE1, ATG5, FKBP5, RHOT1, FH, FN1, PLXNB3, PIP5K1C, CELSR1, GTF3A, CCNH, SMC2, PRPF18, KRR1, CAND1, CPT1A, RRM1, RIOK2, MNAT1, ADGRG1, CNOT7, MOB4, HERPUD1, CCNE2, BCAM, CRISP3, ECI2, DDR1, MTMR2, AIMP1, VPS52, ASF1A, ZMIZ2, PUM3, EMC7, MANEA, UFL1, ZYX, INTS13, RFC5, NPRL3, RPP30, R3HDM2, CUL1, SSX2IP, RAD51C, SLC25A16, PCDHGC3, HSD17B10, TMX1, ALG5, BCLAF1, NBN, EEIG1, NDUFA6, MINK1, ZFR, CCDC92, METTL18, BLVRA, HSPA13, COPS4, KARS1, EIF2S1, KDM6B, RPS6KA2, SH2B2, WASHC4, GPN1, RPF1, SMC3, NACA, GALNT1, COPS3, HDDC2, SNX4
